Paper: PMC10087528
Gene lists read by software from the paper's tables and supplementary files (Rummagene). Names were converted to human gene symbols, whatever the organism studied; row order is not kept.

Column: OBY-31-63-s002.xlsx-Supplementary_Table_S4-Unnamed_1
Caption: p = 0.02, but the significance was lost after multiple adjustment (Supporting Information Table **S1**)  Table S1 Supporting Information  Click here for additional data file
Genes (300): HECTD4, LENG8, SDF2, EIF2S2, SSU72, SVBP, AP1G2, ZMAT2, VDAC1, HPF1, TET2, EPDR1, IFI44L, HLA-F, HABP4, SHROOM4, SOD1, MRPS35, SMAD9, NUTF2, BRK1, KMT2D, RIMKLB, KMT2B, SETD3, ARFGAP1, ACTR6, SLC37A1, STIP1, ZCCHC14, HNRNPAB, FBXO8, TMA7, PXN, GFOD1, TRAPPC3, SRPX2, RBM33, INS-IGF2, CSTB, ST7, LIFR, AATF, RBX1, ZBED6, LMO7, P4HA2, UBE2E2, COPRS, SAP18, VOPP1, NHSL2, NOP10, DDX19A, ARHGAP4, MKKS, OMD, FSCN1, DPT, HMGCL, PCOLCE2, SCAI, DNAH1, SEC61G, BAG1, MRPL51, SH3TC1, CHIT1, PLA2G6, VCP, NEDD8, PRDX6, ARHGEF1, TSLIG3A, CHMP4A, EXT1, FTL, HMGCS1, SLC31A2, NDUFS5, ANXA1, SNTB1, FDFT1, EIF2B4, ZNF587, EIF2AK1, MAN1C1, SH3BP2, ANXA2, HTATSF1, FAM107B, CARMIL2, TXN, MAL2, SNUPN, DCTN6, DNAJB6, RTN4, RAE1, CCDC69, MTHFR, ATP7A, ESYT1, LRRC8C, SUPT4H1, FAF1, BLVRA, DDX1, NDUFS4, SLC12A9, COMMD7, MFAP2, SPR, BABAM2, CACYBP, CETN2, DNAJC8, PWP1, CD63, MYO15B, LANCL2, BRD4, AHSA1, MYZAP, CALU, XRCC6, SELENOK, DDX60L, ATRAID, NFATC4, FABP4, DYNLRB1, MAOB, AKR1C2, UQCRB, ZNF32, MACF1, DOCK4, IRF7, THOC7, KDM6B, MORC4, RWDD1, TAF15, ESD, ADA, HOXA1, TOMM22, SHANK3, VANGL2, PSMC5, RTRAF, PEA15, WDFY1, CAP2, FHOD1, CLSTN3, ATP5F1E, DYNLT1, GARRE1, F8A1, GPATCH4, MRPL33, ADAMTSL1, TOMM7, SELENOS, MAPK8IP3, KARS1, AKR1C1, ANXA5, SRP68, TTC1, ZNF445, S100A10, GORASP2, PSMD2, PRDX1, RHOA, SENP7, SKP1, SAR1A, SNED1, FNTA, CCT8, ODF2L, STAB1, PSMC2, SH3PXD2B, ZNF737, PA2G4, ZSCAN23, ALG8, RPF2, EZH2, PPP2CB, TUBGCP6, CAPZB, ABCG1, SBDS, RAB32, EPHX1, FMOD, CDC42, STX8, NDUFA12, CBX4, NSMCE1, ELOC, LTF, MYL6, CMSS1, TMEM37, FCHSD1, JUND, DHCR24, FAM114A1, CLIC1, TARS1, CTDP1, SLC25A29, ITGB1BP1, ILF2, TSC22D4, NFAT5, DRG1, ITGB8, BRWD3, UFC1, TRANK1, GTF2H5, PGGHG, DCHS1, ATP5PD, PARK7, JADE2, ANXA7, NLRC5, CD99L2, CPXM1, SCCPDH, PPM1F, SLC19A3, LSM3, GTF3C6, ADH5, DIPK1A, RRAGC, PSMB1, KIT, RAI1, FUCA2, HSP90AB1, SFRP1, AK6, CPQ, APIP, CCT7, TCEAL4, TNFAIP3, MGST1, CREB3L1, SMIM26, CCDC107, AARS1, FTH1, ZNF506, TYK2, ARHGAP10, HELZ2, COPZ2, S100A4, ABO, SPATA25, IGF2, SEC14L1, TMEM126A, GIMAP2, CYSTM1, CETP, PLEKHG2, COPS4, PSMA4, TSG101, TIMP4, SLC24A3, LMLN, VPS29, ZSWIM5, CRYAB, ZNF462, DIP2A, AAMDC, EIF1, ILK, ACOT9, ATP6V1E1, MARK1, KIAA1755, SUSD3, SLFN13

Column: OBY-31-63-s002.xlsx-Supplementary_Table_S5-Unnamed_1
Caption: p = 0.02, but the significance was lost after multiple adjustment (Supporting Information Table **S1**)  Table S1 Supporting Information  Click here for additional data file
Genes (591): PRADC1, LARP4, B4GALT2, SGTA, ABCA6, GLIS2, FAM171A2, STK40, NELFB, ARL8A, SLC35C1, PSMB3, ARF1, LRP5, FOXP4, GSTT1, DAZAP1, PEX16, JMJD8, VPS9D1, TYMP, DVL1, CLPP, UBAC1, IRAK1, ZNF320, SIL1, AURKAIP1, DPM3, CNN2, RNPEPL1, BCL7C, CRIP2, APRT, CSNK1G2, RANBP3, IFT43, GXYLT1, NPHP3, FAAP20, RPLP2, PHLDA3, SLC66A2, TRAF7, TAF1D, COPE, IVNS1ABP, NOP53, CORO1B, HACL2, ANAPC11, ZNRD2, RHOD, CCM2, REPIN1, PGAP6, PEMT, MAP7D1, FAM50A, EGLN2, SLC4A2, ZFAND3, PPDPF, ZNF414, NTHL1, CPTP, ZBTB7B, NDUFV1, MLST8, SLC75A1, TMEM222, TRABD, MAP2K2, EPN1, AP5Z1, PTOV1, ASPNAT, H1-10, GSTP1, ECI1, PNISR, ANXA11, CCL8, TEAD3, MRPS12, UQCRC1, CLPTM1, TRADD, SBF1, ARL6IP4, LGALS1, LRP10, PEX14, FBXL15, FLYWCH2, CFAP410, LAMTOR4, EPG5, NLRX1, BRAT1, PHB1, SLC38A10, FAM234A, CEP170B, TNMD, IFRD2, SLC29A4, RRP9, FOXN2, SRGAP1, THAP7, BCKDK, MRPL53, POGZ, TFEB, DECR2, SENP3, COX7A1, GAPDH, SNCG, GRK6, TRARG1, MAFK, DDX17, MBD3, TSSC4, TSPAN4, SELE, ABI2, TSPO, H1-2, FBXW4, NCBP2AS2, TMEM170A, MYO1C, AXIN1, CUX1, GPX1, AGPAT2, PEDS1, ARSJ, LZTS2, CC2D1A, PMVK, C1orf198, KIAA2013, MAP1S, ANTKMT, SYDE1, RALY, TRMT61A, MPST, ZNF511, MECR, MLF2, FAM111A, RNF126, MZT2B, PPP6R1, POLR2I, NATD1, NACC2, TMUB1, POLD1, GPS1, TNK2, ZNF436, CUBN, MRPS34, PLAC9, RABL6, SYNGR2, STX16, MS4A2, SCAND1, POLR2J, GATAD2A, CDIPT, COL6A1, MSC, CYB5R3, SIRT6, LMF2, HRAS, DBNDD1, ATG2A, TXNRD2, FKBP8, PRPF31, ZNF83, DDRGK1, RAI1, ATP8B1, RNF187, POLR3H, NMUR1, EML2, AASS, C18orf54, NDUFC2-KCTD14, TEN1, EFCAB13, CREBZF, ZNF225, SCO2, NUDT14, DMRT3, RAB11B, MICOS13, WDR13, PIEZO1, NACC1, NHP2, CLCN7, AKT1, TRMT13, ANKDD1A, STK11, SRM, MCRIP1, RTL8C, MAP1LC3A, LUC7L3, SHKBP1, ATL2, ROMO1, ETNK1, CACTIN, SHARPIN, ANKRD39, PMM1, PRR5, ZNF213, PFKL, FBLN2, ECH1, ADGRL1, FLNA, FOXP1, CYSTM1, PACS2, PRMT2IP, RBM38, TTC14, GNAI2, CBX4, MRPL41, ASAH1, NHERF2, PSMD9, SDHA, KIAA1549L, LTBP4, TAGLN, TOLLIP, PPP1R12C, QTRT1, CEBPA, ZNF284, FASTK, CTDP1, OGT, GUK1, RPLP1, TIA1, PTRH1, FLAD1, CDC42EP1, DDAH2, NAA38, TSR3, RASA2, FZR1, PRDX2, MXD4, CENPB, DAPK3, TADA3, MRPL2, DOK1, HMG20B, BIN1, FSTL3, GAMT, HSPB2, SUCNR1, TAX1BP3, PIGQ, SPNS1, EMC10, CHMP6, SLC4A7, NCOR2, PLXNB2, DDX49, RUVBL2, PGLS, UBALD1, ZNF358, TOM1, SLC26A7, DRAP1, CCDC12, ACADS, WFS1, ASPN, CHLSN, SMAD9, CITED4, SLC35F5, ELOB, TCF3, TP53I13, PNKD, PALM, TMEM39A, IRF2BPL, SASS6, NCKAP5L, SH3GL1, RAB1B, MAP2K7, ZNF417, SLC25A10, SLC40A1, CUEDC1, ABHD17A, TSC22D4, NR1H2, DDX54, STRN4, NDUFA11, FN1, RC3H1, DPP7, NDUFA13, RBM42, SF3A2, OSBPL3, FAM3A, POLR2L, BOK, DYNLRB1, LMF1, CHMP1A, DAB2IP, VASN, E4F1, GAS2L1, PLCD4, CAPN1, GADD45GIP1, FAM174C, CCDC124, MRPL4, MPV17L2, MIF, COL6A2, H2AJ, MYL9, KMT2A, SCRIB, IMPDH1, GIPC1, AGTRAP, C19orf47, MAF1, MRPL34, ZDHHC24, PAPOLG, GNB2, TRIP6, ATP6V0E2, SIVA1, SLC2A8, MVB12A, SLC25A39, RPS19BP1, CCND3, CIZ1, SLC52A2, BAD, TMEM184B, KDM4B, FPGS, RNH1, OAZ1, MS4A7, SSNA1, PPP1R14A, KIFC3, ADIRF, ZDHHC8, TLE2, EFNB1, PIN1, CDC42EP2, SGSH, ANO3, PKN1, EXOSC4, CARD19, DCTN3, EVI5L, NME4, YIPF2, POLR2E, GNA11, RPS6KB2, UNC13C, NUBP2, ALDOA, DNM2, KIF22, CD151, ZNF841, HNRNPA3, MRPL28, MAP2K3, MED15, ZKSCAN1, ZNHIT1, MCRIP2, NSMF, MGLL, DOHH, ALDH16A1, DNAJC5, CCDC85B, MESP1, DGKZ, INTS1, RBBP5, STUB1, METRN, MAEA, PYCR3, TESK1, ATP5F1D, FBXW5, MARCHF2, PCDH7, HPS1, GPC1, AKT1S1, CLPTM1L, NAA60, MAP3K10, SCAMP4, RAC3, GNB4, OGN, ETFB, UBL4A, MTLN, RNASEK, ARHGDIA, TNIP2, COMT, BRMS1, LIPE, ATAD3A, EDIL3, UQCR11, ZBTB47, TRA2A, TBC1D9B, YIF1A, PINK1, TRAPPC6A, PNN, RNF208, LONP1, VPS51, ABCA2, PAXX, ASPSCR1, FAAP100, POLR2F, LRP3, GPX4, ABCC9, KIF1C, RBP4, ADAT2, NUDT8, MDM4, MED14, FADS3, SHISA5, LRFN4, OSGIN1, DNLZ, AGPAT3, SNX8, SDF4, SLC25A1, DDA1, TREX1, FGFRL1, ITPK1, LRPAP1, INF2, TLE5, PPP1R16A, ZNF248, ZNF219, TELO2, DGCR6L, WDR18, MED23, PSMB10, GPAA1, MYH14, ARMC6, HNRNPH1, GAA, PTGES2, UBTD1, PEX10, ZNF668, ZNF587, NDUFB7, NCLN, ZFPL1, ARFRP1, ZNF385A, RALGAPA2, NDUFAF3, ZDHHC12, CYC1, OTUD3, MYH2, LUM, STOML1, TNS3, CRAT, TBC1D17, AAK1, SNAPC2, RFNG, ADRM1, G6PC3, NDUFC2, CPOX, TIMM13, BTBD6, NDUFS7, CISD3, BCL7B, PUF60, PNPLA2, RPUSD1, ACTN4, SIGIRR, PRDX5, RABAC1, POTEE, PEPD, FBRS, NUDT22, MPG, RHBDD3, BBLN, CTBP1, HAGH, ABCD1, NDUFS8, JOSD2, EIF5A, ATP6V0C, TBC1D10A, BSG, COX8A, SCAF1, SH3PXD2B, TRAPPC5, ZCCHC10, MAPKAP1, UBXN6, CLMB, C11orf24, SCYL1, CLTB, BTBD2, MGMT, EHD1, KLHL30, TBL3, PIP5K1C, ZNF84

Column: OBY-31-63-s002.xlsx-Supplementary_Table_S7-Supplementary_Table_S7_Spline_regression_identified_24-hour_rhythmicity_of_450_genes_wer_altered_by_time-restricted_eating
Caption: p = 0.02, but the significance was lost after multiple adjustment (Supporting Information Table **S1**)  Table S1 Supporting Information  Click here for additional data file
Genes (443): AP2B1, SCYL1, SH3GL1, ARRDC1, MKKS, DNAJC8, CSNK1G2, MAP2K2, PIGQ, ABHD17A, KMT2B, STK11, RAB3A, HCFC1, ARMH3, SIX5, SRM, ZDHHC12, REX1BD, VWA1, ABCB8, OGFR, VPS35L, RTN4RL1, NBAS, EPN1, SCO2, ZBTB7B, CABIN1, PHRF1, PAXX, ATP5F1D, CIC, TAF15, LRFN4, KAT7, LRP3, ZNF687, PWWP2B, GGA1, UCKL1, KIF22, RHBDD1, MAP3K10, BRD7, ZFPM1, PTRH1, CRTC1, INPPL1, SCAF1, PKN1, TFCP2, TELO2, RPS6KA4, MAP3K11, TMEM39A, UPF1, CTDP1, FBXL20, MIB2, DRAP1, MAEA, TMEM259, OSBPL5, KDM6B, BRD1, DNM2, SF3A2, SF3B3, ASPSCR1, BBS10, STK3, CACTIN, RAI1, JUNB, SLC9A3, FASTK, CAPN15, SDF2, FAM174C, BRAT1, CAPN1, NDOR1, SPPL2B, HSPG2, FTO, DOHH, CIAO3, NOC2L, LDLRAP1, GRAMD1A, ATP13A2, ZNF628, GPSM1, NUBP2, TP53I13, MXD4, GATAD2A, ZNF598, PPP1R37, OCIAD1, XAB2, VPS26A, YJU2B, CRACR2B, CHLSN, ZMAT2, TRAPPC6A, ATAD3B, MYBBP1A, CCDC102A, CPTP, MCRIP1, EFNB1, AXIN1, ANTKMT, THAP7, NCLN, TMEM134, FLYWCH2, LYPLA2, SELENOO, IGSF8, ADCK5, SLC39A13, TSNARE1, CCDC71, CTNNBL1, EHMT1, TIGD5, CTU2, EDC4, POLR2E, PTGES2, SLC10A3, SPHK2, APRT, LZTS2, TRMT2A, SMPD4, TRAPPC5, CEP170B, ZBTB17, FBXW5, GAK, DUS1L, UBALD1, RNF166, MAPK8IP3, THOC7, DGKZ, ZNF668, CHPF2, ZNF48, NSMF, CORO1B, TCF3, TMC6, TMUB1, AP5Z1, TSC22D4, DVL1, FZR1, DHX30, LRRC45, GUK1, CLUH, AGPAT2, TFEB, ANAPC2, SLC25A22, ESRRA, INF2, ZNF438, FHIP2B, TMEM250, LIME1, CBX4, C1orf159, ARVCF, DUS3L, ATG2A, SGSM2, KIFC3, NHERF2, SIVA1, USP20, BABAM2, MAP1S, REXO1, YIPF2, RPUSD1, POLRMT, GATD1, OCRL, C19orf47, PSMA4, ZNF574, BTBD2, RNPEPL1, SNX21, RABGGTB, FAF1, ARHGAP39, PDXP, ZBTB7A, SBNO2, PIP5K1C, RHOT2, POLD1, FBRSL1, SCRIB, FAAP100, ATN1, ARFRP1, AIMP1, SPATA25, PCNX3, TUBGCP6, STAMBP, UQCC3, RAB11FIP3, YIF1A, TSPAN31, NAA60, BAHCC1, JAK1, C19orf25, PSMA1, SLC52A2, ZNF512B, DPP7, DDX49, ARHGEF18, ACTR6, SNRPB2, NME3, COPS5, RNF126, NUDT22, ATAD3A, MZT2B, FBXL8, FBRS, ABCA3, PKD1, RAC1, CACYBP, AGAP3, BCL9L, PIM3, ADRM1, NCSTN, GIT1, SREBF1, RBM38, IRF7, GLI4, MBD3, PTBP1, AMDHD2, OPLAH, NONO, ZNF213, CHTF18, RPRD1B, GALK1, SNAPC2, PTPN23, TPGS1, PLEKHG3, EPHX2, PPP1R16A, LLGL1, POMT1, GNA11, E4F1, GRK6, ARHGEF17, CC2D1A, STOML1, SLC38A10, WIZ, PRMT1, LMF2, AHDC1, RAE1, TBL3, PGP, ZNF414, ZNF844, RABL6, ATXN10, F11R, TRIP6, NDUFB7, CLCN7, DDA1, CXXC5, NCOR2, TNRC18, GNB2, RABEP2, TRAF3, ESS2, DGCR6L, STK32C, MIGA2, PSMA3, DDX54, ZNF513, PARP10, KDM4B, NOL9, ATXN7L3, SUPT4H1, LRP5, TRAF7, CHMP6, ZGPAT, MICOS13, HBP1, ARHGEF1, VPS9D1, TRMU, ZBTB42, SPNS1, FKBP8, SLC4A2, SURF6, GPAA1, CTBP1, STK25, GANAB, MLST8, STRN4, ARL14EP, HSP90AB1, KATNB1, RNH1, NDUFS7, PPP1R12C, BRF1, GET4, MPG, RNF208, ABHD8, FURIN, MCRIP2, SRP68, SLC49A3, COQ8B, RPS6KB2, RHBDD3, COPE, CACFD1, FAM53B, SMOX, CAPN10, TRABD, SLC12A9, SEC31A, DMWD, TAF7, DGCR2, TOMM40, CORO7-PAM16, PRR12, PDCD7, PLEC, ZDHHC8, TYK2, SDF4, BCAR1, SNAPC4, GAS2L1, INTS1, PACS2, WDR24, FSCN1, ARHGDIA, H1-10, BBLN, MED22, SYNGR2, LRRC14, LRCH4, PPP6R2, CDC42EP1, CAMTA2, VPS45, PRRC2A, PPP6R1, HGS, EXT2, PIEZO1, SHARPIN, TRMT61A, RIPOR1, TNK2, DEPP1, TOX4, EXOSC4, BORCS8-MEF2B, CUEDC1, SSBP4, GRK2, SGTA, ARID5B, EGLN2, APBA3, ADISSP, PUF60, HPF1, PFKL, EXOSC5, SBF1, MICALL2, RAB40C, TBC1D10B, TOLLIP, ZBTB45, TMBIM6, CCDC106, PLXNB2, ATG4D, LMAN2L, LONP1, ARMC6, QTRT1, PRMT2IP, PGAP6, NACC1, RAVER1, TRIM28, MED25, ARFGAP1, XYLT2, NPEPL1, LIN7B, D2HGDH, DOT1L, TSSC4

Column: OBY-31-63-s002.xlsx-Supplementary_Table_S8-Unnamed_1
Caption: p = 0.02, but the significance was lost after multiple adjustment (Supporting Information Table **S1**)  Table S1 Supporting Information  Click here for additional data file
Genes (58): MKKS, BBS10, NCOR2, MYBBP1A, TAF7, TBC1D10B, TRIP6, NOC2L, RAC1, DDX54, ARHGEF17, DRAP1, GGA1, MAP1S, ZBTB7B, TRIM28, YIPF2, CRTC1, ATN1, ARHGEF18, KAT7, BRD7, MXD4, SBF1, KMT2B, ARHGEF1, H1-10, CBX4, MED25, GAS2L1, CTBP1, LLGL1, SREBF1, ZFPM1, PLEKHG3, JUNB, FAF1, RAB11FIP3, OCRL, SPHK2, RPS6KA4, TRAPPC5, SGSM2, HCFC1, ARHGDIA, MAP3K11, INF2, DVL1, PPP6R1, MICALL2, TCF3, CDC42EP1, MAP3K10, CTDP1, ZBTB7A, PARP10, PKN1, E4F1
